Gene lists read by software from the paper's tables and supplementary files (Rummagene). Names were converted to human gene symbols, whatever the organism studied; row order is not kept.

Genes (78): OSBP2, LRRTM4, CELF2, GAB1, TBX3, CRY1, TTLL5, IGF1R, TNRC6C, SMC1A, CADPS2, PTPRT, ITPRID2, DLEC1, ANK3, PLXNB1, FANCM, UGT8, RER1, DENND1B, AKAP13, NIBAN1, IGDCC4, LPAR1, ARHGAP40, ZNF385D, TRABD2B, STX8, ATP9A, CHST8, PBX1, KIRREL3, VAV2, AVEN, ST3GAL6, TP63, EBF3, HLF, YWHAZ, CRHR2, DNAJC8, MAGI1, EYA4, TWIST2, ALDH1A2, NFATC3, RAB28, TMEFF2, AZI2, NEGR1, NDUFA10, NUDT12, ADCY2, PFDN1, CDH12, PPP3CB, SLC6A15, GABBR2, PRKN, POU6F2, IFT38, CDH4, DCLK1, NLGN1, TSKU, COL14A1, EXOC6, JADE2, MCU, TMEM266, RNF19A, HPCAL1, CACNA2D1, NPHP4, MAP2, PEPD, SPTLC3, PPP2R3B
Column: MEC-31-2830-s002.xlsx-Table_S3-Unnamed_8
Caption: new matrix of 123 individuals and 25,815 SNPs was further filtered in radiator (Table **S1**)  Table S1‐S4  Click here for additional data file

Genes (227): HEPH, GAB1, CASP2, ARFGAP1, PEPD, IFT38, NR1D1, VIPAS39, PRKN, ZC3H12B, OSBPL9, TMEFF2, TRABD2B, CEP68, SETD7, FBXO42, ASAP3, MKS1, PEX12, MAFK, NCAPD3, TMED5, CELF2, SMURF1, DLEC1, CKAP4, SLC6A15, HSPA2, SENP8, LAS1L, PIGV, KLHL20, MPST, OSCP1, CDH4, IL1R2, CACNA2D1, ST3GAL6, PEX5L, PHF21A, DGCR2, GPR161, JADE2, CADPS2, SPTLC3, HRH1, BYSL, KIRREL3, ITGB3BP, PRICKLE4, GNAI3, LSM10, SLC15A2, PRKCB, FAM163A, ANK3, YWHAZ, IQCB1, STK40, MAGI1, ZC4H2, PANK1, STX8, FCF1, MCU, LRRC75B, CAP1, STK39, IGDCC4, DIPK1A, EXD3, OSBP2, DCLK1, POU6F2, EGR3, BMP15, TTLL5, SNRPD3, TMEM184A, NUDT12, AZI2, NKAIN4, ACTR6, CRHR2, MEF2D, NLGN1, ALG6, SMC1A, MAP2, DNAJC8, NDUFA10, HPCAL1, TMEM266, TOMM6, TCP11L2, TRIM33, PLXNB1, ADGRA2, FADS1, EXOC6, ATIC, MTF2, CCND3, ATG7, MAP4K4, NIBAN1, PSMG3, BLTP3B, TLN2, LSP1, OPRD1, GSTZ1, AREL1, TP63, PGC, CRY1, JAM3, ARHGAP1, NOXA1, TMED8, SYNE2, CAT, PPP2R3B, COL18A1, PPP3CB, EPS15, CHST8, LPAR1, ATP9A, CPOX, PBX1, TRAF1, CCDC198, DARS2, NEGR1, GGT1, ZNF385D, THRAP3, MYO9A, VAV2, ARID1A, TRIT1, SLC16A12, E2F2, ALDH1A2, GABBR2, PFDN1, INTS1, NFATC3, UGT8, EOGT, UBE2G2, ITPR2, TOR1AIP2, SSPN, RAB11FIP1, NCF4, GPN2, BIN3, CACNG3, COL14A1, MTMR3, TRPC1, EBF3, CLCN1, ESR2, LRRTM4, TNNT3, TPM1, TAFA4, SLC35F4, USP13, TTF2, TWIST2, PPT1, AMPD2, CDH12, EYA4, TNRC6C, MFNG, SMARCA5, RNF216, MSL1, CENPL, SYT6, RER1, DCAF7, ARHGAP40, RNF19A, FN1, HLF, DENND1B, EFCAB14, IGF1R, CDC42EP1, IQGAP3, AVEN, POLR3B, FRS3, TSPEAR, ADCY2, TCEA3, FANCM, CASC3, PTPRT, ITPRID2, NPHP4, EAF2, TBX3, B3GALT1, CSF2RB, TSKU, AP2B1, TMEM275, RAB28, LIMD2, HORMAD2, C5, USP49, AKAP13, CNTRL, ACTR2, PCOLCE2, STX1A, ZBTB1, GRAMD2A, MKNK1
Column: MEC-31-2830-s002.xlsx-Table_S4-Unnamed_7
Caption: new matrix of 123 individuals and 25,815 SNPs was further filtered in radiator (Table **S1**)  Table S1‐S4  Click here for additional data file

Paper: PMC9325526
